Paper: PMC9252449
Source: Rummagene, which extracts columns of genes from supplementary tables. Genes are given as human symbols even where the study used another organism, and not in the table's order.

Column: DataSheet5.XLSX-Sheet1-Gene_Symbol
Caption: Click here for additional data file
Genes (67): RGL4, SCARB1, DPP4, SERPINE2, NPTX2, CYP1B1, CD52, KLRB1, IL21R, RDH10, ARHGDIB, KRT8, PTGER4, SEC61A2, GNG11, MICAL2, KREMEN1, CD83, OSBPL6, F11R, GRIK5, PCDHGB6, MMD, HBA2, FAM43A, COL17A1, CST7, CYTIP, MZB1, FBP1, KYNU, SLC15A3, NPAS2, SAMSN1, RHBDF2, SGK1, SNCA, BTG1, GZMK, CCL19, DENND2D, ARHGAP15, SLC16A5, IL2RB, LYN, GZMA, ZNF836, CLEC2B, TMEM154, HMOX1, CCL3L3, EGR2, HBD, SCD, TNFRSF21, KBTBD11, GBP4, CXCR4, SELL, ENPP1, BEST1, EPHX4, EXT1, FBLIM1, NFKBIA, VAV3, PDE3A

Column: DataSheet4.XLSX-Sheet1-genes_in_red_module
Caption: Click here for additional data file
Genes (710): HCK, SLC9A5, DPP4, ATXN10, DOK2, ZNF397, TTYH3, CALHM2, ALMS1, SYK, NEIL3, MSR1, GOLGA6L6, PTAFR, ADCY7, CSF2RA, WAS, SLC6A12, C9orf50, TACR2, TTK, TOP2A, KIAA1143, EPB41L3, TLR6, GOLGA2, MAP6, IQGAP2, IL17A, SELPLG, STX19, OAS1, CTDSP1, ZNF836, FBXW4, ARL4C, ARHGDIB, ZNF717, NCKAP1L, GNAI2, IMPA1, LIMA1, AMIGO1, PANK2, SPRYD3, FCER1G, EPM2A, IGFLR1, LCP2, LAT2, U2AF1L4, UBE2C, OST4, OR51B4, STK10, PARVG, XKR8, PDE3A, PIK3AP1, DKK1, PLK4, RNASE6, SYN2, BEST1, SEL1L3, PCDHGA5, NOD2, ATPAF1, HBD, MBD2, RB1, LRRC25, NXF3, MGAT4A, MAN2B1, PDIA5, FPR3, GAPT, MNDA, RAB32, MT1G, BASP1, SORL1, SELL, PLIN2, RAB33A, ECM1, ZNF697, VGF, MEAF6, ZWILCH, TRAPPC6A, NCAPG2, ALDOC, BCL9L, GOLGB1, TMBIM6, LCLAT1, NDUFB4, ZNF222, SCD, DDRGK1, SLC1A3, OSTF1, ZKSCAN3, BBS7, DLEU7, APBB1IP, EMILIN2, SPI1, CD84, TMED7, MX2, SIRPA, SLCO3A1, PFKM, SMN2, USP40, CPD, LGI2, MXD3, CXCL3, PGLS, TLR5, BTBD9, TM6SF1, AQP1, PTCD2, GLI1, CHI3L1, COTL1, TYSND1, CXCL16, BRI3, PLAU, INPP5D, LGMN, C2, C1QB, OLFML2B, FGD2, VMO1, DUSP2, TMEM86B, CTSB, CNOT2, LGALS12, PYCARD, LAYN, PLA2G7, SLA, MFSD1, SNAI3, ZC3H14, CHIC1, BBS4, FXR1, E2F2, HBA2, HTT, CCDC18, MAP3K1, CHST13, CYBB, SCMH1, VWCE, C1orf162, NCF2, ZNF511, ZMYND8, GSTM4, INTS4, SUGT1, IFI30, MAF, OSBPL5, LAIR1, TBXAS1, RCSD1, HES5, ARHGEF35, PSMB9, RAPGEF1, EVI2B, FBXW8, SIPA1, DLD, S100A9, FGR, MAGEL2, MARK1, CHCHD6, SMAP1, DENND1C, ZNF225, PCDH9, ARHGAP15, PLBD1, ALOX5AP, MTSS1, FBN2, COL17A1, NCF1, C7orf25, LFNG, CD163, MYL12B, SH3TC1, POLR3H, FGD3, GPR65, OAS2, STARD8, NAIP, CCR1, IL2RA, TMIE, CIMAP1B, IL10RA, C1QC, SPAG5, GBGT1, ACP1, ZCWPW1, CLEC4A, CD74, TEX261, GPR183, ATP6V0A1, LY96, CYTIP, SOCS1, XPNPEP2, GMIP, BEX5, FTL, MIS18BP1, GPR34, GIT2, CD37, FBXW9, LILRB4, NUSAP1, VAV3, TMEM176A, MARCKSL1, MAP3K4, B2M, ZNF385D, ASPM, TSEN2, ADORA3, TACC3, PFDN6, CXorf38, NUDT14, PAPSS2, ZNF133, IKBKB, C5AR1, TNFRSF21, VSIG4, ZC3H10, TREM2, POLM, RGS1, SPRR2F, RNASET2, ASAP1, DAPK2, DBT, RAB17, DDX19B, ANLN, IDI1, PLEK, GMFG, PRC1, TPX2, RGL4, SLCO2B1, CDCA7, PLCB2, GRK6, C1QA, CCL3, SLAMF8, LILRB3, ADAP2, YWHAH, CPVL, ZNF286A, IFNAR2, TMEM151A, HERPUD1, IL16, PRDX5, NLRC4, BATF, SLCO5A1, SMAP2, DLG3, RENBP, PMPCB, REL, ZNF444, ASCL2, ESPNL, HMMR, DUOX1, ZNF518B, GLIPR2, MYPOP, THOC2, PLCG2, ASB13, CD68, POMZP3, VAT1, RASAL3, MS4A14, KCNH8, UAP1L1, RBPJ, NAGK, IRS1, BBS5, ZNF783, FAM53B, KIF11, ARHGAP9, TCL1B, CERCAM, CLEC4E, ETNK2, GPSM3, SH2D1A, ZNF33A, PSMB10, AP3M1, LCP1, PIBF1, P2RX7, PAOX, OAS3, SERP2, NINJ2, HAAO, MICA, LTB4R, PKIG, TRAPPC3, AIF1, PRR13, PLD6, LAMA4, OSBPL6, CRHBP, CAPG, PLTP, NFU1, SLC29A2, CST7, E4F1, TNFAIP6, PPP1R26, OR1S2, EBI3, SOSTDC1, ZNF343, IKZF1, RNF149, RAC2, COL5A1, TOP6BL, TEKT1, ACOT8, GRINA, CHGA, LMBRD2, FCGRT, CD300A, WDR73, TMSB10, ZNF232, BHMT2, IFI44, PPM1E, DPEP2, TMEM26, PFKFB4, AOAH, TNFRSF10C, MSTO1, SASH3, CD52, GUK1, UCP2, HAVCR2, HCLS1, ARHGAP44, DHRS11, ITGB7, LY86, WDR26, ADAMTS2, VAPB, CD14, STT3B, LCK, NUAK2, BARD1, RIN3, IL18, ECSIT, TNFRSF1B, RNF138, GPX1, HMGCS1, SLC38A11, KIF20A, HOXD11, MS4A7, PLXNB2, SLC7A7, SLFN11, SH3BP1, RBM47, ZNF292, ANKRD28, FPR1, ENPP1, SOBP, ARL17B, RBM38, FLI1, HK3, EFNB1, GUSB, GPR137B, NECAP2, MMD, MED9, RASSF2, ZNF442, SOS1, AHCTF1, SPR, DNAJC14, IPO8, TMPRSS9, IL32, KLK8, CORO7, OR51M1, PIK3CG, ATP8B4, MTNAP1, TLR4, ALOX5, CD7, NUP214, DYSF, LAPTM5, SLC6A8, NPL, AKAP17A, ITGB2, TERF1, HEBP2, LILRB5, SPSB2, CSF1R, MYBPC3, EPN1, CDC42BPA, EXT1, TET3, TMEM154, PCBD1, IL10RB, FBP1, CX3CR1, CCDC80, C20orf202, PGD, ANGPTL3, ZSCAN16, VAMP8, PRKD1, COL6A3, LGALS14, SLC37A2, SUSD1, ASB9, PDE1A, C1orf35, FCGR2B, NUBPL, RUFY2, ATP6V0C, DDIT4, RHBDF2, CTSS, BMPR1B, MAP1LC3B, COX4I1, DAP, NRG3, LIPA, RGMB, RNASE2, VEGFC, FAM111A, ALDOB, STARD10, RASL12, CLEC11A, RIPK3, RNASEH2C, TMEM41A, CNGB1, UBOX5, FERMT3, DEXI, ARHGAP4, TNFAIP3, TRIM58, BRPF3, CEP55, RHOA, ALKBH8, ASB16, SERGEF, RIC8B, ASGR1, LST1, CHRFAM7A, RNF217, ITGA4, DLX1, DYNLRB1, TLR7, SERPINE2, XKR6, OR52E6, IGSF6, MS4A6A, OR12D3, CXCL17, TMEM207, CYBA, FCGR2A, CD209, GLA, MARCKS, FDXACB1, GIMAP4, ADAM8, ATP2B4, IL2RB, KIF15, STAB1, DDX60L, CENPF, CLDN12, CCNL1, GAA, GNA15, USP45, FOLR2, CD53, CEBPA, TLE6, DOCK2, KLHL6, ARHGAP30, ZNF638, PLXND1, ZNF250, JDP2, CABLES2, HDAC8, DFFB, ITGAM, TSR2, SAT1, MAP3K11, TNFAIP2, ASF1B, CAMK1G, PHKA1, VNN2, RGS18, MELK, CPNE2, CORO1A, UNC119, THY1, EPSTI1, LBR, TBX18, LRRC10, TIMM17B, TYROBP, PSME1, PLEKHO2, ACTN1, KDM2B, SKAP2, POLN, F13A1, FSCN1, TSPAN33, NOTUM, FES, KRT18, CD83, CTHRC1, ZNF217, CXCL10, BID, CYTH4, ANKRD26, FBXO41, GNG8, TBC1D10C, CSDC2, CD163L1, GMFB, LNP1, GAB3, TPCN1, EPS15L1, SNX10, SLC15A3, ZNF480, WNK3, RPH3A, IL21R, DCK, TMEM9B, OR11H4, TMEM220, TMED3, SUPT3H, SSR4, NRP1, FAM170B, NICOL1, SRGN, EZH2, RPL41, TNFRSF10B, NAGA, SV2A, RPS28, TTC1, ATPAF2, ST3GAL4, SEC61A2, BTK, LAMB1, TDO2, TTC39C, RNASE1, TNFSF13B, IQCK, HMOX1, CD33, UQCR11, DOCK8, EGR2, SAMSN1, BOLA1, ECI1, RHOT1, KIF18B, MMP9, CREBL2, NR1D1, RPS6KA1, BAGE, CIROZ, CHM, TLN1, LGALS1, SMAD6, HIP1, PTGER4, OGFRL1, GPRASP3, MYO1F, TFDP1, IRF8, FBXL19, CMTM7, TARBP1, MYO1G, ECD, GALNT1, MAFB, RPS19, ATP11B, SEC14L1, HCST, CD28, CYP2S1, ZNF683, LYN

Column: DataSheet4.XLSX-Sheet1-genes_in_blue_module
Caption: Click here for additional data file
Genes (794): TNFSF4, ADRA2A, GORASP2, PCGF1, TIMP3, P4HA2, TXNRD2, PRKCI, SLC41A2, IFT52, RGS12, CHST6, SLC2A11, NOTCH1, ZNF213, IRX3, PHF20L1, IGF2BP2, ARL4D, SH2D2A, TRIM46, ARL2, MGAT1, EHD3, CYP26B1, ATXN7L1, MCOLN1, BCAR1, CDA, CNNM2, CARD8, XRCC5, SULT2B1, PRF1, GREM1, GPM6B, SSX2IP, CITED4, CD248, LYG1, TTC33, GAN, CABP4, OR5P3, ITPKA, REST, CNDP2, NDUFAF3, RNF125, ALPI, ELF1, ARRB1, FAM177A1, IL7R, PTK2B, ISG15, IFITM1, DEFB123, YTHDF1, ROM1, MTRF1L, IL20, OR52B6, SNX7, PILRA, ACACB, COG6, MLX, RPL39L, DTX3L, SDF2, KIF5A, MAP3K8, CXCR4, TGIF2, PCSK5, RGS3, CINP, LRRC17, ZNF24, SPATS2, PRR12, CIDEB, ZIK1, GLIPR1, ZBTB6, KANK3, METTL14, CYP46A1, APOM, BACE2, GIMAP8, TMEM65, MRPL49, C7orf57, CIB2, NDUFB7, BIN1, HEY1, PTGDS, TMEM222, MYCT1, CMTM8, ZNF77, TMED2, SLITRK5, NUDCD3, UIMC1, FAM43A, PIK3CD, ABHD3, AMMECR1L, MME, CDC14C, RAPGEF3, MRPS21, NUP210, CLIC6, GGCX, ZNF563, WSCD1, CAMK2D, PECAM1, GPATCH1, RTN4RL1, ROBO3, AMDHD2, MRAS, S1PR1, OXER1, MBLAC1, CAPRIN2, BHLHE22, FAM124A, GPR156, DOK5, ADCY3, DNAJC1, CHADL, UBA5, P2RY8, SRGAP2, MGST2, RAB5A, INHBB, TBKBP1, L1CAM, SECISBP2, CADM3, COBL, ENTPD1, SPEM1, GNAI1, CHST10, MAP2, CYP11A1, PRADC1, TELO2, WIZ, TRAPPC5, DPYSL3, PALM, PSD4, SAMD10, ZNF574, PIGL, ZNF605, LARP4, PLEKHG4, MTMR10, ROBO4, C1orf122, CLMN, ZFTRAF1, KLRG1, NDN, PLEKHM1, MRC2, CYLC1, ITPR3, WDR87, TAF1C, PRICKLE1, SHROOM4, ZNF627, MYO1B, ABCA8, RAB31, MYOF, FAM131A, NUDT11, DPF2, CD40, EML1, ALG6, NCF4, TPBG, MZB1, SH3BGR, MRGPRD, MRPL10, SECTM1, PLVAP, ABI2, ZSCAN12, PTN, PRAF2, SWI5, PKN3, BTG2, KRT19, CYP2D6, SYT12, ZKSCAN5, SLC16A5, ANKRD34A, GBP3, SPRR1A, NR2F1, PFKFB2, SUMO2, KLHL3, BAG4, VIT, EXTL2, UCHL1, DIRAS3, CBR1, SNCA, HOXB1, ANKRD11, GALNT5, IL18R1, CASQ2, FBXO11, RBM14, FLNB, RASGRP3, PHPT1, SPOCK2, KLHL13, AGTPBP1, C6, DUSP1, APP, FKBP3, ABI3, PNMA3, ALKBH4, STRADB, RASD1, MYO5C, FAM107A, ZNF3, RDH10, PBX4, HMGN4, PCDH12, CFAP68, PCDHB11, CSTPP1, ZNF583, CCL16, INTS15, FNDC3A, MXRA7, SPATA13, UBA3, CALCRL, VWA3A, RERGL, SLC7A9, CLK3, FBXO30, CHML, COPA, GJA4, TFAP4, SSNA1, HCFC2, KANK4, TMEM100, CADM4, SNRK, RIPK4, FOXN2, SNAP47, LIPE, PON3, GIMAP7, CARD11, ANKRD53, OR2B6, MR1, LAMC3, CHLSN, VWA1, FGD1, ATP1B1, ASB1, USP3, NANOS3, SLC19A3, ZNF385B, GPD2, OPLAH, PODXL, PTHLH, LSAMP, DDAH2, MMP23B, NEURL1B, RPL15, PITPNB, CEP70, BCCIP, ANGEL1, SLAMF6, MLPH, PWWP2A, THNSL2, SFRP2, ENGASE, SLC37A3, CPN2, SREBF1, MPP1, ZNF467, GZF1, MATCAP2, CREB3, RAB34, NOTCH4, SNX20, ACOT13, RPGR, RTKN, ZNF799, ANP32A, IFI27, BRF2, RASIP1, DUSP11, EIF5, KRABD3, RRP1, USP12, PLEKHG6, DYRK4, MYO9B, FNDC3B, FBXO17, PDLIM4, SGTB, PI16, FBXL13, PRKCQ, CLEC14A, C8orf48, BMP6, RNF121, IQCC, ZNF365, ACTRT1, NUMBL, KCNJ13, ITM2A, GOLPH3, XRCC2, CSGALNACT1, NAT9, MUL1, LINGO1, SEC22B, LCNL1, DNAJB6, SCYL1, STC1, KIAA1586, RCOR2, CHRD, TERF2, UROD, DMXL2, CLIC2, HSPA12B, BPIFB1, MCF2L, EPHB4, NID1, IDO2, ITGA3, JUN, BET1L, IGSF10, SENP3, ZNF773, TMEM87A, KCNJ8, LCMT1, EPHX4, CRABP1, SKIL, SAMD7, CAMTA1, TESC, ALPL, TRAF3IP3, RBP7, FXYD5, LEF1, GBP4, RPH3AL, LDB2, NEK4, ODF2L, CLCN7, GPT2, CDK9, KCNIP1, PTPN1, KLHDC8B, CCL23, RAB11FIP5, SULF2, SLC2A8, GPBAR1, SLC33A1, ATG16L2, TAF1, TIPE1, SSH2, SPMIP6, UBTF, CXCL14, TFEB, SLC37A4, DDX50, CD109, CRISPLD2, FGD5, STAT4, ACAT2, SPSB1, ISYNA1, FAM180B, SVEP1, DLX3, SLC12A8, IER5, HLCS, PLCD4, AKNA, ZNF79, VWF, SMTN, B4GALT4, EFNB2, HOXB5, FBXL12, MYOM2, C1orf21, ZNF16, HINFP, CARD10, ADAMTS9, USF2, PCDH17, ALKBH3, ARL15, MCF2L2, ADAMTSL2, WT1, HACL2, PSMD9, PPFIBP1, ABI3BP, PLP2, PEX14, PALMD, DOT1L, MCTP1, PPP1R16B, RAMP2, TICAM1, FOXS1, SOX2, CDYL, PDLIM3, ZBTB49, OR1L8, RNF144A, HCN4, ENTREP2, NIPBL, IFNW1, PIGA, ARHGAP39, AKAP8L, MAPK11, HAPLN3, GPX3, SEMA3C, SEMA4D, TRIM60, UQCR10, TSPAN4, RBM39, ZXDB, LPL, COL20A1, CCL21, KCNJ10, NRARP, RPS6KA2, WWTR1, NR4A2, PRRC2C, RUNDC3B, DDAH1, GRM2, FHL2, ZNF394, ZNF664, SOX7, NFKBIA, PDCD11, CTR9, SLC35F1, CUL9, CYB5A, DET1, LPAR2, CREB3L2, TACR3, NBEAL2, DUSP10, SLC18A1, GSC, VPS53, MEX3C, PIAS3, ZNF567, KCTD2, SYNJ2, AKAP19, DEPTOR, NEDD4L, MFNG, ENPEP, PLIN1, GAS2L1, UBE2L3, CD2, CD247, EMILIN1, TNFSF10, GPAM, GPKOW, HAUS5, RGS4, RNF24, HELQ, GPC1, AEBP1, CILP, DDI2, TSPAN18, PSTPIP1, METTL23, FOS, FGF9, CSPG4, KCTD11, NAPG, CBFA2T3, AP4E1, RAP1GAP, HYLS1, ARHGAP19, ADAP1, RNF112, ATF7, ATP10A, C7, SEMA6A, SLC25A18, CCDC69, TFPI2, MLH3, TSHZ2, SLC22A23, B9D1, IL13RA2, NPTX2, ZCCHC10, PLEKHG1, AFAP1L1, MAN1A1, GAMT, SERTAD2, AP1AR, KRT8, CCL19, GTF3C2, IDH3B, TBC1D23, ACAP1, EFNA1, CFD, RNF157, CSTF3, MED27, WDR49, EDNRA, TSNAX, OSBPL10, NEURL2, GATA5, MEGF8, ZNF502, PLCXD3, FRMD6, CSNK2A2, CIDEA, SPTY2D1, RET, SPRY1, ICA1, TAF6, TBC1D2B, PRKD3, KLF2, PDPN, TSPAN13, TIE1, NEU1, IL34, SPAG1, GJB2, URB1, CFI, ZNF471, FAM43B, MYF6, CD70, RHPN1, PHF1, COXFA4L2, THBS4, EYA2, AVPR2, ASAP3, PAK1, FZD3, UBL7, PSMB7, TCP11, TF, ZNF428, GPR146, ZBED1, ENTPD5, ZNF324B, PPIP5K1, PAPOLG, DISC1, ADCY4, NSMCE2, CLDN11, CENPV, ARFGAP3, VPS72, OLFM1, ZNF197, FIGNL2, HSPG2, SCN9A, ATL2, CERS6, RBM3, SYAP1, PTPRA, SFMBT2, LSP1, GAB2, MFAP5, BBS12, STAU1, NTM, PDE1C, SLC10A3, COX7A2L, CUEDC2, PTRHD1, F3, AFF1, SCML2, IRAK3, ACSL3, HTR2A, CYGB, CDH11, MYH3, HEG1, DLL1, SDC4, SLC1A1, TSPAN14, RAMP3, AXL, GDPD2, IKZF4, ICAM2, SOX18, SV2B, SMAD3, GSG1, ZDHHC7, SPRR1B, GCA, SHANK3, EIF2B1, SNRNP48, CLPX, AIF1L, CADM1, INTS6, RBP5, BRD8, MAGED1, TEK, RRAD, NARS2, PPARD, RGS14, TSC1, SULF1, QKI, PIK3CB, DOCK9, SGSM3, SSR1, ANKRD29, CFLAR, PRG4, TSPAN7, OAF, MAP4K1, EED, APOLD1, TSPAN32, FAP, FAM47E, MLLT11, GPA33, SPON1, OSBP, TNFRSF14, COL13A1, NCKAP5, PRKCH, ABCA6, LYPD6, HEXIM1, DDHD2, ZNF740, SLC39A6, C18orf21, SMCHD1, RBMS2, ASCC3, ALDH1A3, BCAR3, DRC11, SCARB1, KCNJ2, WIPI2, SLFN5, PLEK2, ABTB2, FYN, RWDD4, SENP5, PGPEP1, CLEC2B, CBX5, EDF1, PDGFA, ESAM, PLIN4, APOD, GNG11, PTPRM

Column: DataSheet3.XLSX-Sheet1-id
Caption: Click here for additional data file
Genes (359): S100A9, SOX18, FLVCR2, TRAF3IP3, HBA2, BEST1, SH2D1B, CXCL10, ALOX5AP, HBEGF, EMILIN2, GFPT2, COXFA4L2, RASD1, QPCT, TNFRSF21, FAM43A, TIAM1, PPL, GPR65, CD93, CXCR4, PCDH7, SLC25A27, CD180, SLC25A42, CD2, ITM2A, IFT81, SNX10, CALB2, ATP6V1B1, CD3G, CD83, AOAH, NAP1L3, CD52, JPH2, MAMDC2, CHI3L1, CD53, MYO1G, SIRAL2, ICAM2, ARHGAP15, FAM47E, PECAM1, SOCS2, LDLR, MFAP5, IER3, NRARP, SNCA, CD55, KRT8, FIGNL2, PIM3, DDX21, CCL8, SPRY2, GJC2, FAM89A, LIF, ZNF132, CLEC2B, NLRC4, PRSS35, BMP2, TNFRSF10D, ANPEP, IRX5, ZNF92, BCL6B, TMEM200A, FOS, RAB33A, ALDH1A3, PRF1, OSBPL6, ISG20, PCDHB11, NKG7, GPR156, CLDN14, LMOD1, CEBPA, SPP1, LDLRAD3, GNG8, RGS18, NTM, FABP5, GMFG, L1CAM, BTBD8, AHSP, CPVL, EGR2, HCST, IL6R, SAMD3, FAT3, KDM6B, VAV3, LMO2, ARMCX4, EPHX4, TNFRSF10A, LAG3, LRRC17, POMZP3, LAPTM5, EMP1, PDZK1IP1, TRIM58, CYP1B1, MFNG, APOC1, WWC2, MARCKSL1, ADRA2B, OLR1, BTC, LGR5, LGALS2, LILRB3, TRIB1, RASSF2, SFRP2, THBS1, CCL5, FGR, FNDC5, CCL3L3, SLC1A3, TESC, BID, APLP1, NFKBIE, ARHGEF35, FMO5, GZMK, MZB1, MYOCD, THBS4, ANKAR, HBB, PTGS2, CTSS, TNFRSF1B, RAMP2, DRC11, PNP, SHISA2, KLHL6, TBC1D10C, APBB1IP, GPR20, IRAK2, COTL1, FBP1, DENND2D, ALDH1L1, CFP, LRG1, SERTAD4, APCDD1, MYL4, HIC1, ESAM, MMD, FPR1, RDH10, FPR3, LINGO1, RGS16, RNF207, LCP1, TSPAN7, SCD, DSC3, TRMT6, IL21R, CD14, KLHDC9, NAMPT, KLRB1, LUM, ENDOV, SYNPO2, BMP6, CRLF1, ELN, PGR, CLEC5A, PEX6, DNAJA4, P2RY13, GSTM4, ECSCR, RCAN1, PGF, ANGPTL1, DPT, CHD7, XPNPEP2, ITGAM, SLC7A5, HHEX, SKAP1, SPEG, MYC, EGR1, FHL1, S1PR4, PHYHD1, TRIM36, CD33, PODXL, EZH1, CD209, CST7, RBP7, UGCG, PLCG2, MICAL2, OASL, ANGPTL4, BHLHE40, FJX1, PLEK, GJB2, KBTBD11, AFAP1L1, EOMES, GAPT, SYK, DOK2, RGL4, CTSG, SOCS3, GPR183, CCL19, CCR1, LEF1, EGR3, OAF, SEMA6A, SELL, DUSP6, SPAG1, GZMA, VNN2, MYO5C, SKAP2, FCN1, ADM, RHBDF2, TMEM154, TLL1, CLEC4E, KCNIP1, NEIL3, LPL, PTGER4, SAMSN1, RAB9B, PSD4, ICAM1, CD7, LYN, SPEF2, PPBP, BATF, SERPINE2, HOGA1, E2F2, ADAM8, GZMH, LZTS1, MNDA, CRISPLD2, SLC2A3, FGD3, C6orf163, PDE3A, PLA2G7, IRF8, WFDC1, RAPGEF1, HAMP, SPOCK2, ITGA4, TUBB2B, DLX1, IFI30, EFNA1, PRR16, EBI3, LXN, ZNF43, NPTXR, PTGES, ADAMTS9, ITPR3, CCL21, TLE6, BIRC3, CHRNE, DUSP5, CXCR2, ARHGAP6, NRG4, IRF4, TNFSF13B, PRG4, TMEM176A, CES4A, PDE4B, PTGER2, SLA, RASGRP3, FCER1A, STC1, SH3TC1, HBD, COL7A1, WNT2, MCTP1, VMO1, SASH3, HPSE, CAPN11, TMEM52, APLNR, LAMP3, IL2RB, S100A8, F3, EFHC1, HAVCR2, NCF2, HCK, SGK1, HPSE2, PPP1R16B, NCKAP1L, CYP46A1, CD247, PRKCH, OR52D1, CCL3, NOS3, EPB41L3, CXCL1, CRABP1, CD70, CYTIP, HMOX1
